Paper: PMC3958837
Gene lists read by software from the paper's tables and supplementary files (Rummagene). Names were converted to human gene symbols, whatever the organism studied; row order is not kept.

Column: ijms-15-02053.pdf-0-Unnamed_1
Genes (17): GCA, GUCY2C, GLS, PCYT1A, UGT8, GAA, CAT, FLVCR2, CGA, TSHZ1, FBN2, GCG, QPCT, ITGA2B, GGT1, GGCT, GLYAT
